Paper: PMC9749357
Gene lists read by software from the paper's tables and supplementary files (Rummagene). Names were converted to human gene symbols, whatever the organism studied; row order is not kept.

Column: 12864_2022_Article_9067.pdf-2-Gene_Name
Genes (12): BRD10, TCEAL8, DHX57, MYBL1, ZNF10, GAN, ZNF596, PIGA, SLC8A1, SIX4, TBC1D1, TCAF2

Column: 12864_2022_Article_9067.pdf-4-Gene_Name
Genes (14): FOXS1, DNAJA4, FADD, BAG3, DNAJB9, RAB6B, PLCXD1, HSPA6, HSPH1, NCBP2AS2, TEK, HSPA1A, TRIP10, CYP2S1

Column: 12864_2022_Article_9067.pdf-5-Table_5_Expression_and_m6A_modification_of_HSP_genes
Genes (15): DNAJB1, DNAJB4, DNAJB9, HSPA4L, HSPA1A, DNAJC4, DNAJA1, HSP90AA1, HSPA5, HSPA6, DNAJA3, HSPA8, HSPH1, DNAJA4, DNAJC12
